Paper: PMC5306137
Source: Rummagene, which extracts columns of genes from supplementary tables. Genes are given as human symbols even where the study used another organism, and not in the table's order.

Column: fendo-08-00022.nxml--Substance
Caption: and healing potential, albeit with lacking evidence of alterations in chemokine expression levels (Table **4**)  Environmental metals: chemokine changesCXCL12CXCL1↑CXCL4↓CXCL8
Genes (5): CCR4, CCL3, CXCL8, CCL17, CCL5
